Paper: PMC5457565
Gene lists read by software from the paper's tables and supplementary files (Rummagene). Names were converted to human gene symbols, whatever the organism studied; row order is not kept.

Column: 12885_2017_Article_3383.nxml--Cell_lines
Caption: changes at the DNA level, we evaluated the copy number of these genes (Table **2**)  DNA copy number of BCL2 family genes in parental cell lines and venetoclax-resistant populations. Key changes are highlighted in boldPrimary Sequence NameBCL2BCL2L1MCL1BCL2A1BCL2L2BAXBAK1BIDBCL2L11PMAIP1BBC3BAD
Genes (8): BCL2L2, BAK1, BCL2L11, BBC3, BAX, PMAIP1, BAD, BID
